Gene lists read by software from the paper's tables and supplementary files (Rummagene). Names were converted to human gene symbols, whatever the organism studied; row order is not kept.

Genes (24): ACSL5, CD53, CLEC7A, CSF2RA, CTSS, ENTPD1, FCGR1A, FCGR2A, FCGR3A, GOLM1, HCK, HLA-DMA, HMOX1, ICAM1, MYH6, MYH7, NPPA, NPPB, PARP14, PFN1, PMAIP1, SERPINA1, SPTLC2, TFEC
Column: tpa-108-1931.nxml-TABLE_2-Gene_symbol

Genes (10): CCL4, CXCL11, CXCL9, GBP1, GBP4, GNLY, IDO1, OCA2, PLA1A, WARS1
Column: tpa-108-1931.nxml-TABLE_5-Gene_symbol

Paper: PMC11335077
